Gene lists read by software from the paper's tables and supplementary files (Rummagene). Names were converted to human gene symbols, whatever the organism studied; row order is not kept.

Genes (8): F10 PIK3CG TNF NOS3 BCL2 PTGS2 DPP4 PPARG
Column: medscimonit-27-e928402.nxml--Target
Caption: (NOS3), peroxisome proliferative activated receptor gamma (PPARG), dipeptidyl peptidase IV (DPP4), BCL2, and TNF (**Table 4**)  The node characteristic parameters of the main targets in the compound-target networkPTGS2NOS3PPARGDPP4BCL2TNFPIK3CGF10

Paper: PMC7938440
